Source: Rummagene, which extracts columns of genes from supplementary tables. Genes are given as human symbols even where the study used another organism, and not in the table's order.

Genes (104): ABCC4, ACAP1, ACY1, AKAP8L, ALDH18A1, AMIGO3, ANKRD26, APOO, AQP5, ARHGAP33, ARMC2, ATP8B1, BICRA, CAD, CCDC158, CD1E, CD5L, CDC23, CELSR2, CENPL, CHRNB1, CKMT2, CLK3, CSMD1, DARS2, DIS3L, DOCK3, DYM, EDN3, ELF4, FGB, FGF11, FMN1, FSTL3, GABBR1, GAS7, GIGYF2, GMPPB, HNRNPA1, HNRNPF, HSD17B7, HSPB6, IP6K1, KMT2B, LIN37, LIPK, MAN2A1, MAPKAPK3, MAST1, MEST, MMEL1, MST1, MTA3, NEURL4, NMNAT3, NOL4, NOL9, NR2F1, OFD1, OR6C2, PCNX3, PDE5A, PHACTR2, PIGN, PLEKHA7, PRPF3, PRXL2B, PSME4, PSRC1, RAB9A, RELCH, RNF123, RNF213, RPL29, RPL32, RPS6KL1, RTBDN, SIPA1, SLC34A1, SLC5A6, SPEM3, SPTY2D1, SSTR1, STX5, SYNE1, TAF5L, TAS1R1, TEK, TMEM102, TMEM132D, TRIM55, TRMU, TSPAN15, TXLNG, U2AF1L4, USF2, USP34, USP9Y, VPS13B, VTI1A, WDR74, ZBTB4, ZBTB48, ZC3HC1
Column: 41598_2023_50253_MOESM5_ESM.xlsx-Finnish_forest_reindeer-Unnamed_1
Caption: Finnish and Norwegian populations pooled, Nenets domestic reindeer and Eveny domestic reindeer (Supplementary Data **4**)  Supplementary Information 5

Genes (122): ABCC4, ADAMTS17, ALOX15, AMT, ANKRD13A, ASTN2, ATAD2B, ATF7, B9D2, BLVRB, BRS3, CACNA2D2, CCAR1, CCDC97, CD3D, CD3G, CD5L, CDK10, CEBPZ, COLGALT2, CYB561D2, DISP2, DNAH12, DRAP1, ECHDC2, EMC2, EPC1, FANCA, FBN1, FIBP, FILIP1, FOSL1, FOXG1, FRMPD4, FSTL3, GABBR1, GTPBP8, HAUS3, HBEGF, HNRNPUL1, HS6ST2, HTATSF1, IFITM1, IFITM2, IFITM3, IFRD1, IGFBP2, IGFBP5, KLRC1, KRTAP13-1, LGI1, MAN2A1, MTA3, MTFR2, MXD4, NDUFAF7, NOC2L, NOTCH2, NPM2, NPRL2, NUDT5, OFD1, OR52A5, OR5K1, OR6C2, P2RX7, PCDHA2, PCDHA9, PCNP, PDE5A, PERM1, PIK3CB, PIP5K1B, PLOD2, PPP2R3A, PRDM7, PRPF4, PTPRK, RAB9A, RAD50, RALGAPA2, RANBP6, RASGRF1, RASSF1, RASSF9, RBBP8, RMP64, RNF175, RNF183, ROBO1, RSPRY1, SAMD11, SCP2, SH3RF2, SLC35G1, SLC4A9, SNX27, SOSTDC1, STOX1, TAF5L, TATDN2, TCTA, TGFB1, TMEM115, TPK1, TRAK2, TRIM32, TRIM55, TRMT10C, TUT7, UBE2L6, UBOX5, USP4, USP9Y, UTP14A, VPS9D1, ZBTB11, ZBTB35, ZFYVE28, ZGRF1, ZMYND10, ZNF276
Column: 41598_2023_50253_MOESM5_ESM.xlsx-wild_tundra_reindeer_Norway-Unnamed_1
Caption: Finnish and Norwegian populations pooled, Nenets domestic reindeer and Eveny domestic reindeer (Supplementary Data **4**)  Supplementary Information 5

Genes (123): ABCC4, ADAM30, AMN, ANKRD45, AP1AR, ARHGAP39, ARHGEF17, BIRC6, CCSER2, CD5L, CDC23, CDKN1C, CDKN2C, CHRNB1, CLK3, CYB5D1, D2HGDH, DCAF12, DCTN2, DDIT3, DSG1, ECHDC2, EMC2, FAM199X, FBXL5, FGF11, FILIP1, FSAF1, GBF1, GCLM, GNPAT, GSE1, HAS3, HBEGF, HECTD1, HES4, HINT3, HS6ST2, HTR3C, IDH3A, ILF3, INO80D, IRF2BP2, IRF8, ITGA5, IWS1, KDM6B, KRT39, KRT40, LRRC14, LRRFIP2, MAN2A1, MAP3K8, MBD6, MEST, MTA3, NCOA7, NFKB2, NKD1, OFD1, OPRL1, OR4C15, OR52A5, OR5K1, PANK2, PCDHA2, PCDHA5, PCDHA6, PCDHA7, PCDHA9, PCDHB15, PCNP, PDE9A, PDLIM3, PERM1, PLCE1, PRDM2, PRORP, PSD, QTRT1, R3HDM1, RAB9A, RBBP8, RBM45, RDH14, RECQL4, RGS19, RNF24, RPL10, SCAF4, SCP2, SETD5, SHCBP1, SIM1, SLC36A4, SLC4A9, SLC9C2, SPEM3, SPEN, SRR, STX18, SULT1B1, TASOR, TMEM102, TMEM209, TMEM88, TNS3, TRIM5, TRMT10C, TTN, TXLNG, USF2, VAPB, VPS13B, VPS13D, YWHAZ, ZBTB35, ZBTB4, ZCCHC18, ZNF148, ZNF385A, ZNF485, ZNF609
Column: 41598_2023_50253_MOESM5_ESM.xlsx-Fennoscandian_domestic_rei-Unnamed_1
Caption: Finnish and Norwegian populations pooled, Nenets domestic reindeer and Eveny domestic reindeer (Supplementary Data **4**)  Supplementary Information 5

Genes (83): ABCC4, ADGRL2, ASH1L, CA5B, CD5L, CDK5RAP1, CES3, CES4A, CSH1, DAP3, DMTN, DNAJC1, DNAJC11, DONSON, FGGY, FILIP1, GABPB2, GART, GRID2, HBEGF, HOXD10, HOXD8, HOXD9, HRH3, IL10RB, ITGA5, KCNB1, KCTD19, KLHL21, KMT2B, LIN37, MAN2A1, MTA3, NCOA7, NIPBL, NOL9, NXF3, OR52A5, OR5K1, OR6C2, PCDHA11, PCDHA5, PCDHA6, PCDHA7, PCDHB15, PCNP, PDCD10, PDE5A, PHACTR3, PHF13, PKHD1, PLEKHG4, PODXL, PTGIS, PUS10, RAB9A, SCP2, SEMA4D, SLC16A1, SLC4A9, SLC9B2, SMCHD1, SPATA6, SSTR1, SYCP2, TAS1R1, TASOR2, TEX15, THAP3, TMEM209, TOPAZ1, TRMT10C, TXLNG, U2AF1L4, UBR2, USP34, WWC3, ZBTB35, ZBTB48, ZNF326, ZNF385A, ZNF438, ZRSR2
Column: 41598_2023_50253_MOESM5_ESM.xlsx-Nenets_reindeer-Unnamed_1
Caption: Finnish and Norwegian populations pooled, Nenets domestic reindeer and Eveny domestic reindeer (Supplementary Data **4**)  Supplementary Information 5

Genes (109): ABCC4, AHR, AKAP8L, ANKHD1, ANKRD45, AOPEP, APOM, ASH1L, ATP6V0A1, ATRN, BAG4, BAG6, BEND2, CA5B, CD5L, CDH15, COL16A1, CYB561D2, DAP3, DDI2, DEAF1, DNAJC11, DRD4, DSG1, FSTL3, GAS7, GNAS, GPANK1, HAS3, HCN2, HCRTR1, HR, IDH3A, IFITM1, IFITM2, IFITM3, IFITM5, ITGA5, KLHL21, LETM2, LIMD2, LRP12, LSM1, MAN2A1, MAP2, MAP3K3, MED26, METAP1D, MTA3, MYOG, NF1, NLRP6, NOP56, NPRL2, NT5E, OASL, OFD1, OR5K1, OR6C2, PCED1A, PCNP, PDE5A, PERM1, PGGHG, PHF13, PLXNC1, PODXL, POLD4, POLRMT, PRRC2A, QTRT2, RAB9A, RASSF1, RASSF9, ROS1, RPGRIP1L, RPN1, SCP2, SEMA4D, SEMA6A, SETMAR, SHCBP1, SIL1, SLC16A9, SLC22A31, SLC35E1, SLC4A9, SLC9B2, SLC9C2, SOS2, SPEF2, SREK1, SRR, STRADA, TAF5L, THAP3, TMEM115, TRIM5, TRMT10C, TTLL7, TXLNG, USF2, USP11, USP9Y, VPS13B, ZBTB35, ZMYND10, ZNF385A, ZRSR2
Column: 41598_2023_50253_MOESM5_ESM.xlsx-Eveny_reindeer-Unnamed_1
Caption: Finnish and Norwegian populations pooled, Nenets domestic reindeer and Eveny domestic reindeer (Supplementary Data **4**)  Supplementary Information 5

Genes (70): ACAP1, ACY1, ALDH18A1, AMIGO3, ANKRD26, APOO, AQP5, ARHGAP33, ARMC2, ATP8B1, BICRA, CAD, CCDC158, CD1E, CELSR2, CENPL, CKMT2, CSMD1, DARS2, DIS3L, DOCK3, DYM, EDN3, ELF4, FGB, FMN1, GIGYF2, GMPPB, HNRNPA1, HNRNPF, HSD17B7, HSPB6, IP6K1, LIPK, MAPKAPK3, MAST1, MMEL1, MST1, NEURL4, NMNAT3, NOL4, NR2F1, PCNX3, PHACTR2, PIGN, PLEKHA7, PRPF3, PRXL2B, PSME4, PSRC1, RELCH, RNF123, RNF213, RPL29, RPL32, RPS6KL1, RTBDN, SIPA1, SLC34A1, SLC5A6, SPTY2D1, STX5, SYNE1, TEK, TMEM132D, TRMU, TSPAN15, VTI1A, WDR74, ZC3HC1
Column: 41598_2023_50253_MOESM6_ESM.xlsx-Finnish_forest_reindeer-Unnamed_1
Caption: populations, as well as those unique to each of the five populations (Supplementary Data **5**)  Supplementary Information 6

Genes (86): ABCC4, ADAMTS17, ALOX15, AMT, ANKRD13A, ASTN2, ATAD2B, ATF7, B9D2, BLVRB, BRS3, CACNA2D2, CCAR1, CCDC97, CD3D, CD3G, CDK10, CEBPZ, COLGALT2, DISP2, DNAH12, DRAP1, EPC1, FANCA, FBN1, FIBP, FOSL1, FOXG1, FRMPD4, GTPBP8, HAUS3, HNRNPUL1, HTATSF1, IFRD1, IGFBP2, IGFBP5, KLRC1, KRTAP13-1, LGI1, MTFR2, MXD4, NDUFAF7, NOC2L, NOTCH2, NPM2, NUDT5, OR52A5, P2RX7, PIK3CB, PIP5K1B, PLOD2, PPP2R3A, PRDM7, PRPF4, PTPRK, RAD50, RALGAPA2, RANBP6, RASGRF1, RMP64, RNF175, RNF183, ROBO1, RSPRY1, SAMD11, SH3RF2, SLC35G1, SNX27, SOSTDC1, STOX1, TATDN2, TCTA, TGFB1, TPK1, TRAK2, TRIM32, TUT7, UBE2L6, UBOX5, USP4, UTP14A, VPS9D1, ZBTB11, ZFYVE28, ZGRF1, ZNF276
Column: 41598_2023_50253_MOESM6_ESM.xlsx-Wild_tundra_reindeer_Norway-Unnamed_1
Caption: populations, as well as those unique to each of the five populations (Supplementary Data **5**)  Supplementary Information 6

Genes (76): ABCC4, AMN, AP1AR, ARHGAP39, ARHGEF17, BIRC6, CCSER2, CDKN1C, CDKN2C, CYB5D1, D2HGDH, DCAF12, DCTN2, DDIT3, FAM199X, FBXL5, FSAF1, GBF1, GCLM, GNPAT, GSE1, HECTD1, HES4, HINT3, HTR3C, ILF3, INO80D, IRF2BP2, IRF8, IWS1, KDM6B, KRT39, KRT40, LRRC14, LRRFIP2, MAP3K8, MBD6, NFKB2, NKD1, OPRL1, OR4C15, PANK2, PDE9A, PDLIM3, PLCE1, PRDM2, PRORP, PSD, QTRT1, R3HDM1, RBM45, RDH14, RECQL4, RGS19, RNF24, RPL10, SCAF4, SETD5, SIM1, SLA, SLC36A4, SPEN, STX18, SULT1B1, TASOR, TMEM88, TNS3, TRIM5, TTN, VAPB, VPS13D, YWHAZ, ZCCHC18, ZNF148, ZNF485, ZNF609
Column: 41598_2023_50253_MOESM6_ESM.xlsx-Fennoscandian_domestic-Unnamed_1
Caption: populations, as well as those unique to each of the five populations (Supplementary Data **5**)  Supplementary Information 6

Genes (40): ABCC4, ADGRL2, CDK5RAP1, CES3, CES4A, CSH1, DMTN, DNAJC1, DONSON, FGGY, GABPB2, GART, GRID2, HOXD10, HOXD8, HOXD9, HRH3, IL10RB, KCNB1, KCTD19, NIPBL, NXF3, PCDHA11, PDCD10, PHACTR3, PKHD1, PLEKHG4, PTGIS, PUS10, SLC16A1, SMCHD1, SPATA6, SYCP2, TASOR2, TEX15, TOPAZ1, UBR2, WWC3, ZNF326, ZNF438
Column: 41598_2023_50253_MOESM6_ESM.xlsx-Nenets_reindeer-Unnamed_1
Caption: populations, as well as those unique to each of the five populations (Supplementary Data **5**)  Supplementary Information 6

Genes (59): AHR, ANKHD1, AOPEP, APOM, ATP6V0A1, ATRN, BAG4, BAG6, BEND2, CDH15, COL16A1, DDI2, DEAF1, DRD4, GNAS, GPANK1, HCN2, HCRTR1, HR, IFITM1, IFITM3, IFITM5, LETM2, LIMD2, LRP12, LSM1, MAP2, MAP3K3, MED26, METAP1D, MYOG, NF1, NLRP6, NOP56, NT5E, OASL, OR6C2, PCED1A, PGGHG, PLXNC1, POLD4, POLRMT, PRRC2A, QTRT2, ROS1, RPGRIP1L, RPN1, SEMA6A, SETMAR, SIL1, SLC16A9, SLC22A31, SLC35E1, SOS2, SPEF2, SREK1, STRADA, TTLL7, USP11
Column: 41598_2023_50253_MOESM6_ESM.xlsx-Eveny_reindeer-Unnamed_1
Caption: populations, as well as those unique to each of the five populations (Supplementary Data **5**)  Supplementary Information 6

Paper: PMC10754820
